Paper: PMC3909018
Source: Rummagene, which extracts columns of genes from supplementary tables. Genes are given as human symbols even where the study used another organism, and not in the table's order.

Column: nihms508750.nxml--Gene_name
Caption: SOCS3, and rs4796793 in STAT3 were significantly associated with BMI, either positively or negatively (**Table 3**)  SNPs Significantly Associated With BMI in the 1982 European Americans, by a BhGLMAGRPCPEGHRLGLP1RHTR2ANPY5RSOCS3STAT3
Genes (8): AGRP, HTR2A, SOCS3, GLP1R, GHRL, CPE, STAT3, NPY5R
